Paper: PMC3232339
Gene lists read by software from the paper's tables and supplementary files (Rummagene). Names were converted to human gene symbols, whatever the organism studied; row order is not kept.

Column: v1.xml-Table_2-Marker
Genes (9): HAS1, HAS2, HAS3, HMMR, HYAL1, HYAL3, HYAL4, SPAM1, TBP
